Paper: PMC7969354
Source: Rummagene, which extracts columns of genes from supplementary tables. Genes are given as human symbols even where the study used another organism, and not in the table's order.

Column: 41586_2020_3144_MOESM17_ESM.xlsx-EDF_4g-Unnamed_0
Genes (20): CCL20, CXCL1, CXCL2, CXCL3, CXCL8, DUSP1, DUSP10, DUSP5, DUSP6, EFNA4, EFNB2, EFNB3, IFNGR1, IFNGR2, IL1A, IL1B, IL6, NFKBIA, NFKBIE, TNF
